Paper: PMC6617873
Gene lists read by software from the paper's tables and supplementary files (Rummagene). Names were converted to human gene symbols, whatever the organism studied; row order is not kept.

Column: JO2019-9836819.nxml--Gene_symbol
Caption: Figures 1(a) and 1(b)). The top 10 upregulated and downregulated circRNAs are listed in **Table 2**  The top ten upregulated and downregulated circRNAs in CRC ranked by fold changes in microarray dataOMA1DOCK1RAD23BUBA2PLECAMD1XPO1TBCDSLC8A1NUP1-RPS27LDCAF17IARSZNF521ZNF169HEATR5A
Genes (15): AMD1 DCAF17 DOCK1 HEATR5A IARS1 OMA1 PLEC RAD23B RPS27L SLC8A1 TBCD UBA2 XPO1 ZNF169 ZNF521
